Gene lists read by software from the paper's tables and supplementary files (Rummagene). Names were converted to human gene symbols, whatever the organism studied; row order is not kept.

Genes (488): NHLRC2, UQCR10, APEX1, SYNJ2BP, BOLA2, PGP, SUCLG1, L2HGDH, FIS1, FXN, SUB1, ALYREF, FUNDC2, HPR, NAPA, PPIB, CRAT, SLC16A1, MPC2, OCIAD1, SIRT5, BCAT2, S100A13, SEPTIN7, SET, VBP1, PDLIM3, HMGB1, PSME1, FAHD1, PDP1, ETFDH, SOD2, TIMM44, LIMS1, APOOL, MDH1, HADH, GPX4, SLC25A3, ACSL1, SLC25A12, FAHD2A, MDH2, ECHDC3, C1QBP, MT-ND1, RAB2A, NDUFA5, CD81, NDUFC2, NDUFB10, HCCS, CISD1, THBS4, NDUFA10, HSD17B10, HDGF, UQCRQ, ACAA2, TIMM10, UQCC6, MATR3, NDUFAF7, NPM1, ATP5F1B, NLRX1, LACTB, GDI1, PDHA1, BNIP3, LETM1, EIF3K, DSTN, ATP5PB, AIFM1, PA2G4, MTRES1, LACTB2, ALDH2, COQ5, SEPTIN2, STOML2, IBA57, PGRMC2, UQCRB, OPTN, TIMM21, FH, ATP6V1A, H1-10, ATP1A1, NIPSNAP2, AK2, HNRNPR, RPS18, EIF3E, CLYBL, VDAC3, MTX2, LAP3, ATP5F1C, MECR, MRPS23, NARS1, NUBP2, MAVS, S100A11, SUCLA2, DLAT, HSPA2, YWHAB, ILK, BSG, PDIA3, NDUFB6, SRSF1, COX7B, TMLHE, OPA1, COX7A2, CAMK2B, GNB1, NDUFS3, BGN, CALR, PMPCB, NDUFS4, RPSA, HP1BP3, ANXA11, SGTA, COX6A2, FABP5, CSNK2B, DHRS11, ENDOG, HSPD1, ATAD3A, RAB12, IDI1, PEA15, NUBPL, TUBA1B, SLC25A4, LSS, PCYT2, CYC1, AK3, MT-CO1, IDH2, SMTNL1, ANP32A, YWHAZ, VCP, ESYT1, H1-5, LOC102724023, CTTN, IDH3B, MRPL12, CPT1B, HLA-DRA, DMAC2L, SERPINH1, PPA1, MT-CO3, HSPE1, SNX3, VDAC2, PIN1, ACADM, NDUFA2, GCSH, ABHD10, HADHA, PRKAG1, RNF114, TOMM22, COL12A1, SCCPDH, CBR4, SSBP1, CRKL, TIMM13, PSMA7, HNRNPDL, HMGB2, PDHX, DPYSL2, ETFA, MRPS22, GRHPR, NDUFC1, SDHC, TPM4, CLEC3B, CPT2, LRRC47, AKAP1, UQCRC2, SEC22B, NDUFB4, PLIN2, MRPL49, CLTC, MT-CYB, RRAS2, PTMA, CFL1, ACTR2, ERP29, C8orf82, ILF2, CHCHD4, HIBADH, ACAT1, TMEM38A, ECI1, MT-ND3, ATP5MG, CKMT2, TPP1, ALDH4A1, PCCA, MT-CO2, SLC16A3, CYB5A, GYS1, GSTK1, EPDR1, DYNC1LI2, NAMPT, MYO1C, HARS1, MRPS27, HMGCS2, ATP5ME, UQCRC1, TSFM, COQ10A, TRIM25, TXNDC12, EEF1A1, ADK, SLIRP, HNRNPA3, SDHB, ATP5MK, ARL8B, HIBCH, NSF, NIPSNAP3B, MRPL44, IDH3A, MYH9, SPR, CHCHD2, CLIC5, DLST, COA3, DIABLO, P4HB, NDUFA6, ACOT13, ETFB, HSPA9, MAOB, REEP5, NDUFS5, NDUFV2, CYB5R1, PPP1R3A, FN3K, IMMT, ATP5MF, CD93, ACTB, ACSS2, COX20, UQCR11, CYB5B, SDHA, EIF5A, CHCHD3, NDUFA3, VAT1, COX5A, TRAP1, HNRNPA1, SAR1A, PHB1, SUCLG2, PDHB, ACAD9, NDUFA7, XPNPEP1, OGDH, ECI2, AKR1A1, TNS1, MT-ATP6, SIRT3, PELO, NDUFB8, TST, HSDL2, CAP1, DCTN3, FDPS, CYCS, TACO1, NDUFB11, HIGD1A, SDHD, ARPC2, ASS1, PMPCA, PDCL3, NDUFAB1, COXFA4, CAV3, LGALS3, BCS1L, LYRM7, COX6B1, PPA2, UQCRH, TMSB4X, ALDH1B1, ACADS, CAVIN1, ATP5IF1, DECR1, ATAD1, BDH1, UQCRFS1, UGP2, CLIC1, NDUFA9, GLUD1, ITGB1, SNRPD3, ATP6V1E1, MT-ND4, TFAM, NDUFB7, HBG1, PPME1, FHL3, KGD4, COL18A1, HSD17B8, MCCC2, DCXR, ATP5PO, BCAP31, GRSF1, HSP90AB1, ACAD8, SLC25A11, HDHD5, TMEM126A, ANXA2, XRCC5, CPA3, F13A1, SIRT2, ACADVL, PSAP, ABHD11, RAB1A, GLRX5, DNAJA2, ISYNA1, GPT, COX8A, ATP5MJ, SORBS1, TUBB, UQCC1, MICOS13, PRKAB2, YWHAH, GBE1, ATP5F1A, PPP5C, COX6C, HADHB, SSB, TUBB2A, CDNF, IDH3G, EIF2S2, HK1, CDH13, COX5B, NDUFS6, MIMS1, AFG3L2, PRDX3, TMOD1, ACO2, SLC25A6, CS, ATPAF1, SARS1, NAGK, NDUFS8, NDUFA11, PITRM1, PSMD4, AP1B1, ATP5F1D, BCL2L13, COX4I1, GOT1, FERMT2, CILP2, HNRNPK, KPNA1, RBMX, HNRNPD, COX7A1, ATP5PF, PPIF, CDC42, MCEE, COPS4, TMSB10, NDUFAF4, COX7C, MTFP1, NDUFB3, RMDN1, MGST3, COQ9, QARS1, ALDH5A1, MIX23, NDUFB1, NDUFA8, CKB, CALM3, CILP, HSP90B1, PRDX5, NDUFA13, CNN1, SMIM20, APOO, UBAC1, PDK2, GOT2, SYNPO, MARCKS, CARNS1, ARPP19, CLPP, BCO2, ACOT9, HSD17B4, NDUFS1, CHCHD10, AP2B1, NNT, NDUFB9, ATP5PD, S100A1, TIMM50, MTHFD1, ANXA3, EIF4B, RDH13, ACY1, KTN1, HMGCL, NUCLEOLIN, ANXA1, KRT5, SLC35A4, RPLP0, HNRNPU, PLIN5, HNRNPH3, TMEM143, VDAC1, FAM162A
Column: mmc2.xlsx-Training-Protein_Name_1

Genes (241): HSD17B8, PDHA1, IBA57, MGLL, PCCB, MYH1, ALDH1L1, PLIN5, MYH3, HSPA9, COPS5, NDUFC2, L2HGDH, FAM162A, COX8A, SUCLG2, MT-CO2, HSDL1, HSPE1, NDUFC1, EPB41L2, EIF3CL, MCEE, NDUFAB1, NDUFA10, IDI1, GLRX5, MT-ATP6, TIMM10, CRAT, OPTN, ATP5PD, ACSL1, PSMD4, VIM, DUSP29, ACOT13, RPS11, SDHA, MT-ND4, CPT1B, ATP5ME, TPP2, NDUFB1, SIRT5, ACAA2, CNN1, ATP5IF1, SELENOW, NDUFS8, CD93, UQCRC1, ACSS1, KGD4, NDUFA7, ATP5PF, BDH1, UQCRFS1, COX4I1, PRDX3, MECR, HNRNPH1, ERP29, MDH2, GHITM, CHCHD3, MIMS1, ATP5PB, MRPL12, ETFB, LOC102724023, SDHB, FAHD1, ARHGEF6, ATP5MF, HADHA, COA4, NDUFS6, TFAM, CHCHD4, UBAC1, IMPA2, HADH, FAHD2A, ATAD3A, SH3GLB1, MT-CO1, ECI2, VDAC2, CYB5A, CS, CFI, AARS1, ATP5PO, IDH3A, ALDH4A1, NIT1, DHX9, MAOB, RPL27, PPP3R1, C1QBP, CPT2, HSD17B10, NDUFAF4, NAMPT, NDUFA8, C9, NDUFA6, CYC1, IDH2, PPIF, ATP5F1C, TIMM50, STOML2, COX5A, RPIA, COXFA4, PMPCA, PDK2, ENDOG, BSG, CKMT2, ETFA, ALDH1B1, FECH, SDHD, NDUFS4, NDUFB7, TSFM, SUCLG1, MRPS22, SLC25A12, HSDL2, COX7A2, MAP2K1, MYLK2, THAP4, UQCRB, ITGA7, ACO2, MRPS9, VAMP2, TXNRD1, DECR1, MCCC1, SLC25A3, IDH3G, NDUFB9, HSPD1, PDLIM3, MRPL44, ATP5MG, NDUFB11, UQCC1, NDUFB4, PERM1, FH, GPX1, HLA-DRA, ATP5F1A, UQCC6, COQ5, COX7B, COMP, PPP3CB, HADHB, HDGF, PDHB, ACADVL, COQ10A, PTGES2, HPR, NNT, TIMCC, COX6A2, COQ9, NDUFB8, OGDH, SCCPDH, MT-CYB, MRPS28, MT-CO3, COX6C, PRKAB2, UQCRC2, LACTB, MT-ND3, BCS1L, ATP5F1D, PLIN2, ACOT9, AK2, GCSH, ATP5F1B, CISD1, GOT2, PMP2, ATPAF1, UQCR11, CYCS, SOD2, SLC25A4, MPC2, NDUFA13, SDR39U1, NDUFS3, NDUFB3, ECI1, CARNS1, UQCR10, ALDH5A1, NDUFS1, UBR4, MGST3, DCXR, COX7C, UQCRQ, MYBPH, TIMM21, NDUFA9, COX5B, MTX2, COA3, DDI2, PRDX5, TST, CBR4, ACADS, RMDN1, UQCRH, HDHD5, FXR2, FXN, LPCAT3, AK3, DPP3, IDH3B, SUCLA2, COX6B1, PCYOX1
Column: mmc2.xlsx-Training-Protein_Name_2

Genes (185): COA3, ALDH4A1, SLC25A12, CPT2, UQCRH, ACAA2, COX6C, SOD2, SDHD, PDK2, NDUFA9, HSD17B8, CHCHD3, COQ5, BCS1L, TST, UQCRQ, PLIN2, COXFA4, MRPS22, UQCC1, PRDX5, FAM162A, ACOT9, CPT1B, DCXR, PRKAB2, FXN, CKMT2, ATP5MG, UQCRB, ATP5PB, MT-ATP6, MECR, GCSH, CARNS1, CNN1, PRDX3, UQCRC1, MAOB, MT-ND4, GLRX5, LACTB, COQ9, ATP5IF1, MTX2, DECR1, NDUFS4, PDHA1, FAHD1, COX4I1, ACADVL, ALDH5A1, MIMS1, ATP5F1D, COX7A2, PMPCA, ALDH1B1, SDHA, BDH1, CHCHD4, SUCLG2, VDAC2, HSDL2, GOT2, NDUFA10, TSFM, HADHB, TIMM50, NDUFC2, MRPL12, TFAM, ACADS, NAMPT, AK3, IDH3G, FH, MGST3, MRPL44, NDUFAB1, HDHD5, MT-CO1, NDUFB8, COX6B1, SDHB, NDUFA8, UQCRFS1, NDUFA13, UQCRC2, ATP5PF, BSG, COX7C, HSD17B10, UQCR11, C1QBP, NDUFB3, HLA-DRA, COX7B, ETFB, ATP5PO, UBAC1, UQCR10, NNT, NDUFS1, HSPA9, ACO2, MT-CO2, ATP5F1B, ATAD3A, MDH2, SUCLG1, TIMM10, PPIF, HADH, MCEE, NDUFS3, ATP5PD, AK2, ATP5ME, HADHA, L2HGDH, CYCS, NDUFS6, SLC25A3, NDUFB11, ECI1, SLC25A4, NDUFB7, ATP5F1C, RMDN1, COX6A2, NDUFS8, STOML2, ACSL1, HSPD1, ATP5MF, HDGF, NDUFC1, IDH3B, ENDOG, MT-ND3, NDUFB9, CS, CD93, LOC102724023, OGDH, CYC1, PSMD4, SUCLA2, PDHB, NDUFAF4, CYB5A, PLIN5, ETFA, SIRT5, CISD1, IDH2, SCCPDH, ACOT13, IBA57, COX5B, MT-CYB, CRAT, NDUFA7, COX8A, CBR4, IDI1, KGD4, NDUFA6, ATP5F1A, MT-CO3, COX5A, ERP29, TIMM21, NDUFB1, ECI2, OPTN, UQCC6, NDUFB4, FAHD2A, COQ10A, ATPAF1, IDH3A, HSPE1, MPC2
Column: mmc2.xlsx-Training-T_B_increased_both_185

Genes (27): MRPS9, EIF3CL, SDR39U1, CFI, PERM1, C9, HPR, PCCB, DHX9, ACSS1, HSDL1, DDI2, VAMP2, HNRNPH1, GPX1, PTGES2, TIMCC, RPS11, MCCC1, COPS5, COA4, TPP2, FECH, THAP4, DPP3, GHITM, RPIA
Column: mmc2.xlsx-Training-T_B_increased_male_only_29

Genes (286): NARS1, CLIC1, SORBS1, NDUFAF7, QARS1, SSB, SARS1, VBP1, PGP, TNS1, PRKAG1, ATP1A1, HSP90AB1, NAPA, COX20, YWHAH, NSF, TUBB2A, FERMT2, SEPTIN7, GYS1, ATP6V1A, NDUFV2, LACTB2, COL12A1, ATP5MK, SAR1A, RRAS2, RPLP0, MTHFD1, MICOS13, SSBP1, CTTN, HMGB2, TIMM44, SERPINH1, PPP1R3A, RAB2A, NDUFA3, FIS1, HNRNPH3, HNRNPDL, FDPS, APOOL, TOMM22, NHLRC2, MIX23, ASS1, HNRNPR, ARPC2, RBMX, BNIP3, TACO1, GPX4, TUBB, CHCHD2, AP2B1, PGRMC2, EIF4B, TMOD1, ARPP19, IMMT, ADK, ALYREF, NDUFA11, TUBA1B, TMEM143, HSD17B4, ALDH2, RPS18, DIABLO, RNF114, PPA1, LSS, ANXA1, GPT, COL18A1, GRHPR, SLC16A3, HMGCS2, EIF3K, HK1, TMEM126A, CDH13, NLRX1, HNRNPA3, GRSF1, S100A1, ACAD8, SRSF1, SEC22B, EIF5A, SNX3, C8orf82, PSME1, RPSA, PPP5C, GOT1, MCCC2, NIPSNAP2, CLEC3B, SUB1, MYO1C, UGP2, BGN, ATP5MJ, AIFM1, PSAP, MRPS23, HP1BP3, NDUFB6, ATAD1, LIMS1, DPYSL2, CAP1, CILP, KPNA1, ANP32A, SNRPD3, S100A11, YWHAZ, PHB1, HSP90B1, LGALS3, NPM1, ETFDH, YWHAB, PDCL3, CLYBL, SIRT3, HNRNPU, F13A1, S100A13, PCCA, GLUD1, ANXA3, PPA2, GBE1, OPA1, SEPTIN2, CALR, HIBCH, MAVS, BOLA2, HIGD1A, CKB, CLTC, EIF2S2, NDUFA5, ABHD11, SLC25A11, TMLHE, HNRNPK, NIPSNAP3B, MRPL49, SDHC, ESYT1, ACTB, NDUFB10, CAVIN1, CRKL, NDUFS5, LETM1, FN3K, MTRES1, VCP, PIN1, RAB1A, LAP3, PDHX, KRT5, ISYNA1, DHRS11, PMPCB, MATR3, TRAP1, FABP5, ACADM, PPIB, MARCKS, GSTK1, CDC42, AFG3L2, EEF1A1, DLAT, XRCC5, ACTR2, ILF2, SMIM20, ILK, TMSB4X, DMAC2L, PEA15, HNRNPA1, PITRM1, VDAC3, TXNDC12, TMSB10, HARS1, NUCLEOLIN, SYNJ2BP, HCCS, NUBP2, THBS4, ABHD10, SET, SLIRP, LYRM7, GDI1, ACY1, SGTA, PDIA3, ACAT1, AKR1A1, DSTN, SIRT2, RDH13, MRPS27, PSMA7, PPME1, APEX1, BCL2L13, RAB12, TPP1, CHCHD10, GNB1, CFL1, ATP6V1E1, PCYT2, PDP1, CPA3, CYB5B, SLC35A4, HNRNPD, CDNF, CYB5R1, HMGCL, VAT1, TRIM25, HIBADH, KTN1, CILP2, BCAT2, MYH9, H1-5, AKAP1, AP1B1, SLC25A6, MTFP1, TIMM13, MT-ND1, ITGB1, ANXA2, NAGK, DCTN3, ANXA11, SYNPO, COX7A1, PTMA, ACAD9, MDH1, TPM4, ECHDC3, CAMK2B, SPR, CALM3, REEP5, VDAC1, EPDR1, OCIAD1, BCAP31, DLST, EIF3E, APOO, H1-10, CLIC5, CD81, FUNDC2, HMGB1, DYNC1LI2, COPS4, P4HB, XPNPEP1, SLC16A1, CSNK2B, NDUFA2
Column: mmc2.xlsx-Training-T_B_increased_female_only_288

Genes (28): VIM, MGLL, FXR2, AARS1, NIT1, PPP3R1, UBR4, ALDH1L1, MYBPH, PPP3CB, ITGA7, RPL27, SELENOW, MYH1, DUSP29, PMP2, SH3GLB1, MRPS28, MAP2K1, IMPA2, MYLK2, EPB41L2, TXNRD1, PCYOX1, COMP, ARHGEF6, MYH3, LPCAT3
Column: mmc2.xlsx-Training-T_B_decreased_male_only_28

Genes (16): HBG1, HPR, FHL3, HSPA2, PA2G4, CAV3, ACSS2, LRRC47, ARL8B, DNAJA2, CLPP, BCO2, TMEM38A, SMTNL1, PELO, NUBPL
Column: mmc2.xlsx-Training-T_B_decreased_female_only_16

Paper: PMC12268009 (part 3 of 3)
